Gene lists read by software from the paper's tables and supplementary files (Rummagene). Names were converted to human gene symbols, whatever the organism studied; row order is not kept.

Genes (1106): SNF8, PERP, HOXC8, PLD1, ELP4, NPR1, CEACAM1, WDR86, SERPINB7, DCN, BMF, USP29, INPPL1, SGIP1, CTNNA1, SLA, PTPRE, ZNF623, PHLDB1, RLIG1, GJB6, DLG2, TRPC6, MTBP, MOBP, DAB2, RNF213, THUMPD3, MTFP1, DEF6, TAL1, FGF11, AREL1, SP5, CDC14B, ZBTB10, CFAP46, PCDHA7, TMEM52, FBXW8, NAPRT, MPPED2, BCAS1, ACTRT3, TMEM134, MAP3K3, LHX2, HLF, FANCA, HES4, MFAP4, MED30, MLLT6, DENND4C, MC4R, KLK4, XRCC5, AGXT2, TNIP1, MADD, CTIF, ZNF160, ZNF568, HMGCS1, CCPG1, SLC17A6, CROCC2, ZDHHC7, KRT6B, HIGD1A, ODF2, AGPAT3, MC2R, TFF2, DNASE1L3, TASOR2, ZIC4, TGFBR3, ERG, GOLT1B, GIMAP8, SULT4A1, SHC3, HOXB5, PSPC1, MECOM, MRPS9, FOXF1, GDAP2, KCNH8, TRIML1, CLEC4C, EXT2, SCO2, KLHDC7A, GABPB2, PTPN5, CD36, IGSF8, ARAP3, MAEA, GYPC, PSME3IP1, GASK1B, LIMS2, ZNF557, APC, PTPN12, CACNA1S, H3C3, FGF4, CFAP54, ZBTB25, NHERF2, KCNA5, VARS2, PLEKHA5, CDH7, ZBTB47, MAP2K6, SCN2A, GJA3, ZNF444, RTKN, RBM43, SPEG, TTPAL, FAM184A, ZBTB20, GLMP, CDX2, KCNJ15, ACSL3, GAB1, RTN4IP1, CD93, NECTIN3, NCOA4, MAP2K3, RORC, ACVR2A, WWP2, CALY, DKK2, ZFYVE28, ARHGEF10, SATB2, HSF4, TRPM2, ARMC3, ANKK1, WRAP73, MEIKIN, JADE1, CYBC1, MADCAM1, MEOX1, GGT1, KLHL41, ATP5PD, MCM9, HAS1, DMAC1, NAV2, ZNF93, CFAP52, BOD1L2, TMEM52B, CACNG8, ADAMTS10, HOXB3, HOXC10, SHLD2, HLA-DMB, NLGN1, RNF103, TAS2R43, TP63, CASP12, HOXC11, BLOC1S1, SLN, GMFG, SASH1, PTDSS1, ST18, GRB7, BRI3BP, MAPRE1, CEP76, APLNR, SLC25A48, SMIM41, SMARCA4, ENPP2, TOR1AIP1, ZP2, CLPTM1, RABGAP1L, TTC36, BNIP3L, TAP1, SNAP25, SERPING1, EFCC1, TCTN2, SSBP4, SECISBP2, COMMD9, TMX1, ARHGAP12, RBPJL, AKAP13, NPR2, TMEM45A, SDCBP, RPL7A, CDK17, ZIC1, ARID4A, LAMA4, BICRA, CTBP1, NOL4L, TFAP2B, ZNHIT2, ZNF85, CTNNB1, EPHB6, NFATC2, HOXA9, HEXIM2, DONSON, UTP23, C9orf85, WAC, RIMS2, OSBPL1A, USP54, FIP1L1, PLXDC1, MAP3K7CL, DLAT, HNRNPUL1, GTF3C6, BBOF1, MED26, PES1, COL9A3, ABL1, LDLRAP1, PAX1, LEPROT, LURAP1L, ARMH1, NR5A2, CFAP206, ZNF536, NTNG1, ADH4, LIMK1, LILRB5, CHPF, RDH5, AQP11, TTYH3, ADAMTSL4, FOXR1, PCTP, RCHY1, TMEM273, HOXA11, PHF1, UNC93A, IL17D, ZRANB3, ZBTB9, NYAP1, CHST10, DMRTA1, HS3ST5, SLC35A3, PPP1R1C, IKZF4, ACVR2B, SPECC1L, IGFN1, WDR19, SLC25A25, PEAK3, OR6Y1, PCDHGA7, STIMATE, RPS6KA2, PPFIA3, GLT8D1, CIMAP2, METTL14, HAS3, SEH1L, PGR, SOX11, KAT7, PDCD7, HIVEP3, PEMT, PRPF39, LPCAT2, ATP1A3, AGRN, TTC39A, WDR45B, TIMMDC1, OAZ1, AQP4, RSF1, RCCD1, TEX10, TRAK2, UBL3, CCDC80, HS3ST3B1, C2orf69, ARL11, SLX4IP, MYL1, TFAP4, PDHX, HAPLN2, GGA1, TSLIG1, WT1, CEP250, MRC2, C20orf96, CCL5, ZNF35, FBXO47, KCNAB2, TADA3, MRPL19, ZFTRAF1, PLAT, SIM1, SLC25A37, KIAA0319L, LRRTM3, SMARCA2, UBE2QL1, INPP5D, ETFDH, DZIP1L, HNRNPF, ARHGAP20, CCN5, LVRN, RPRD2, CRTC1, MEIG1, CLDN14, LBP, PHACTR4, NEU4, PIK3R3, CAND1, STING1, DPY19L1, KCNK2, CERK, OCSTAMP, LRRTM2, NPIPB2, HOXD11, KIF19, GLE1, HLA-DPA1, JCAD, PARP12, KCNIP2, ZMAT3, CNOT4, TBX15, TC2N, GTPBP3, DPF1, BRD7, C3orf49, SLC6A13, FGL2, APOBEC3H, CLIC1, HOXA6, HSPA1L, FAM91A1, FUT4, CADM4, HMHB1, CFB, CD274, LGR6, DRAM2, S100PBP, TNFAIP2, MCFD2, PXYLP1, TUBB2B, ABI3, MYH11, PIK3R1, SHISA7, HEMK2, HEATR1, WBP1L, BLOC1S4, CRACDL, ZNF189, LAMA2, TUBB2A, PNMA8C, GARNL3, VAX1, RMND1, IPCEF1, BPI, ANKRD44, DGCR8, ZNF492, ANKRD45, PDXK, KCTD15, DGKZ, FILIP1L, ADRA1A, FCHO1, SCNN1B, DCLK2, SLC38A9, DENND1C, MYO1H, PDE4B, MACROH2A2, SUCLA2, SEMA4F, ERMP1, ETV7, TINAGL1, STON2, PCDHA2, IL34, S1PR1, PCSK1, SUN3, SPATA18, PSMA8, TGFBR2, B3GALT4, SEMA3B, CPD, TRMT1L, CXCL1, APLF, VOPP1, SYF2, CCRL2, EIF3B, MELK, TLN2, PPFIA2, STAP1, RIF1, SLC8A2, KLHL26, SIAH2, LDHB, TWF1, CTXN2, DRC4, RBM17, RNF14, F2RL3, ETAA1, HOXC4, ATXN7L1, TPO, CAPN11, GPR146, SRP68, LCLAT1, FAM228A, FH, VCP, NRXN1, AMER3, PRPF31, CENPW, KIF6, SLC30A3, ARHGEF26, LRCH3, STX1B, HOXD8, BKGD, ACAP1, CNNM1, FRMD4B, MAF, FAAP20, UBE4A, MLC1, DDAH2, TBP, MTMR12, IDO1, KIAA1586, FMN1, CACNA1C, SMG5, KIAA2012, EEF2, COL1A1, ENSA, TUBGCP3, PHF20, SPRED2, APOL4, TRAPPC4, TTC32, TWSG1, MORC2, NCKAP1, EXOC6, ATM, UFM1, RWDD3, FOSB, CHMP1A, IL12RB2, NR1D1, THAP5, C1QTNF9, GMEB2, ZFP82, HSPA2, PKP3, SLC44A2, PADI2, KATNA1, MTPN, CHMP5, RGS4, NDUFA2, HNMT, C13orf46, PTGFRN, HLA-DQB2, NELL2, RGMB, YAF2, OR6M1, DNAJC18, TCF21, RIMKLB, KIF1B, PKD1L2, ALG3, IL21, SLC43A3, SH3BP2, PRR23C, SWI5, IFI27L2, SLC25A27, HOXA5, TEKT2, WNT5A, TBX1, RAB37, FOXP1, POLR3E, LRRC23, ADGB, HNRNPLL, LHX6, SEC14L1, ARHGAP33, KIF26A, RNF169, NTM, FXYD1, ATOSA, NKX2-5, SHC1, RUNX1T1, FMN2, MT1G, ARID5B, AK2, GFPT2, ITPRIP, TMEM80, NOS3, SIGIRR, CCNDBP1, ZNF570, ATXN7L2, CACNA1A, UMODL1, CYP26B1, ZDHHC1, ANO9, TRIP6, SH3BP4, ANXA13, PABPC4, TPH2, CARMIL1, OPN1SW, TMEM278, CD302, CARD19, PLCH2, ARGFX, FDFT1, DUSP1, FRMD3, MAPKAP1, TAS2R20, KLB, TMEM254, TTC3, ZNF502, PRDM1, MICB, SNX31, ZNF366, PANX2, DUT, PSMB9, CLASP2, FNBP1L, RBP7, NTRK3, FBXW7, C5orf63, FAM149A, CYP2C9, KLF10, AFF1, TMEM145, POT1, COX6A2, JADE2, PPP1R10, PLEKHF2, RTL6, PLEKHA2, GNAL, PRKG1, TOM1, GSS, CTBS, NCOR2, CWC22, TNFRSF8, CMIP, OR2L13, TTC7B, DNPEP, SMIM12, TRAK1, SYVN1, MEIS1, TRMT10C, TCF4, MYRF, ZBTB16, DCBLD1, RGR, DTX4, LTBP3, SPATA13, FAF1, TBC1D21, BCL2L15, SEC63, DOCK7, ZFHX3, ATF5, TRIM61, ZNF723, EDNRB, ZNF527, GON4L, C4orf50, C3orf70, CCM2L, FHAD1, BMERB1, TMEM204, SLC1A3, MDC1, SORCS2, NINJ2, KRTAP12-3, FGF7, OTX1, ZNF804A, LHFPL6, SCGB1D4, SIM2, NR2C1, CCDC82, SP4, TIMM10, ATXN1, SOX4, ATG101, STAC, REV3L, ARHGDIB, PAX6, CDHR2, MCC, ZG16, ERAP2, CEP162, ZNF473, GAREM2, HSPA4, HOXD13, ANK3, CNTN4, RASSF6, GPC5, HS3ST2, C1QTNF5, CREG1, BEST1, VWDE, SMURF1, RCBTB1, B3GALNT1, LRRC43, ANXA11, TPR, MRPS2, STX2, BDNF, FANCG, C17orf100, UCK1, GLT6D1, SULT1A1, PRC1, CREB3L2, RAPGEF4, ADAR, PMAIP1, MXRA8, TXNDC12, LMOD2, LPIN1, NECAP2, ALPK2, NPAS4, HLA-DRA, CCDC141, SPATA9, ACP7, STX3, CCDC142, EMC4, MFF, FHIP2A, MIS12, DFFA, PTPRF, ASPNAT, CD2AP, SHLD3, PITX2, NET1, RCC1, RAB36, CLVS2, N4BP3, ERICH3, TICRR, SPMIP2, PM20D1, TBC1D16, CNDP2, NRIP2, LDLRAD4, H1-4, APMAP, NOM1, MICU3, DDX19B, SAMD4A, DNAH5, NFYC, PCDHGC3, NFYA, MMRN1, NIBAN3, KDR, C1QTNF2, GBX1, MAML3, FBXO40, CFAP251, TFEC, FASTKD4, ANKRD6, ARPP21, NEUROD1, ARL4A, ITPR2, MACF1, PGM1, PRLR, TOX2, NCS1, CYGB, MSL1, TMEM132B, TRIM62, CDH10, TBC1D30, SETD1B, PGLYRP2, PLCB2, SLC6A3, CD79B, FDX1, PDLIM2, PPP1R9A, GPR52, CD177, GCSAML, IL5RA, DIAPH1, PRAC2, ABCA8, PCED1A, ARID2, BST2, SEPTIN9, SLITRK3, IPO13, HLA-DQA2, PRR23A, KRTAP4-1, NLRP2, RELL1, HMGA2, DIMT1, ABTB2, SMARCA5, CRK, GATAD2A, GPR139, GATA3, ETV6, ROCK2, HIP1R, NUPR2, UBR3, ATP9A, PAPSS1, IPO11, CBLN4, MPC1, BRD4, IGFBP4, SPG21, TRIM46, TARS1, CERKL, KLC1, ASRGL1, PRRT4, PGM2, MAST2, KIF16B, WSCD1, ACTMAP, VNN2, MTX1, NXN, RANBP17, MYO9B, FBH1, NDRG2, FGFR1OP2, MSANTD3, ZFHX4, WBP2NL, NEK6, P4HB, CALD1, PLAAT5, SYNPO2, BCL2L11, FAM124B, COX10, ZNF837, AGMAT, TET1, OSR2, FAM180A, MAP3K9, LPAR5, AKT1, DNAJC9, SRSF11, TEX46, SHISA9, PRDX1, PLK2, TMEM183A, HLA-DQB1, GDPD3, GLIS1, KLHDC1, TFPI2, ZNF655, FBN1, NLRC3, VWC2, CAMKMT, PLBD1, GPX5, HBM, CDC42EP1, HOXA3, ASAP3, ZDHHC4, KLHDC3, KIFC3, C10orf90, RFX8, ATP10D, CCDC3, CCDC152, PAX9, CAPS2, SLC6A1, TMC8, DISP3, PWP1, TRIM67, COMMD10, SLC9B2, FABP4, ZDHHC17, HSPA1B, TXNL1, STX16, ADH1C, MTG1, ENOX1, MBIP, SATB1, ZNF331, ABAT, ARSG, PRRT1, HMX1, TBPL2, UGT2B28, DRGX, PDE4D, PLAAT3, RNF220, TRIL, CORO1C, KRT40, LAMB2, DNAJC28, HOXA2, OSGIN2, KCNK15, SST, ECI2, TMPRSS13, STARD13, CATSPERT, MTCH2, CCSER1, COX6B1, RPAIN, AQP1, MXRA7, TLR5, GP2, H3-3B, BICRAL, MAST4, FAM234B, ZGPAT, TRAPPC12, NME1, PTPRD, CTU1, PTPN7, SPACA1, FILIP1, TIPE1, LRP2BP, NT5E, SPRY2, ERCC2, CHPT1, C1GALT1C1L, HACL2, HOXA10, ABT1, TRIM13, COQ7, SULT1E1, CYB561D2, RGS6, CDC45, SLC17A2, DNAH11, ADCY2, MARVELD2, BRINP1, CRYBG1, ITSN1, BDKRB1, HCK, MGST1, TTC9C, P2RY2, ZNF507, UFL1, SORBS2, ITPR3, MARCHF2, DBX1, NFE2L2, CRX, BARHL2, MOV10L1, TEP1, ICAM2, C5orf24, ATG2A, ASH1L, CENPK, BRDT, EVC, SYT2, MED8, CIITA, TOR4A, PELI3, RFTN1, HUS1, MTIF3, FOXN4, SSBP1, SPATS2L, CTDSPL, KPNA2, BEGAIN, PDE1B, EXOSC8, AGL, PLD6, TBX3, RILPL2, RBM46, PABPC4L, DAZAP2, NUP205, CMC2, OGFR, ZNF468, NUP58, GVQW3, CHCHD5, IL17C, OR6K6, EGLN3, MMRN2, IRF7, SPATA17, ADPRHL1, HARS1, H6PD, HSPB9, HOXB7, CIART, APPL2, CHSY1, TRAPPC3L, YOD1, NUMA1, NBEAL1, HIGD2B, ADSS1, EPB41L3
Column: 12967_2026_7726_MOESM3_ESM.xlsx-Sup_Table_1-Unnamed_4

Paper: PMC12911300
